Paper: PMC8501630 (part 2 of 9)
Source: Rummagene, which extracts columns of genes from supplementary tables. Genes are given as human symbols even where the study used another organism, and not in the table's order.

Column: 12885_2021_8811_MOESM2_ESM.xlsx-recurrent-aberrations-ascat-fre-Unnamed_56
Caption: DNA copy number profiles with numerous recurrent alterations observed in almost all chromosomes (Fig. **2**)  Additional file 2. Recurrent aberrant regions and associated genes
Genes (30): ATF6 ATP6AP1 ATPSCKMT B4GALT1 BBS7 BCAS3 BLM BNIP1 C19orf25 C3orf49 CA13 CCDC144A CDADC1 CHADL CLDN15 DBNDD2 DYNLRB1 ETV7 FBXL5 FTCD GRP GSTO2 HTR3E KRTAP19-8 RASL10A RNF168 TMEM244 TMEM41B ZC3HAV1L ZNF778

Column: 12885_2021_8811_MOESM2_ESM.xlsx-recurrent-aberrations-ascat-fre-Unnamed_57
Caption: DNA copy number profiles with numerous recurrent alterations observed in almost all chromosomes (Fig. **2**)  Additional file 2. Recurrent aberrant regions and associated genes
Genes (27): ATP1A2 ATP6AP2 BAAT BDH2 BECN1 BMF BOD1 CA2 CBARP CDC16 CHKB CNPY4 DDX27 E2F1 FANCE FASTKD3 FGFBP1 HAUS1 HIF1AN HLA-A HLCS IGF2BP2 KRTAP20-1 RFPL1 RPL35A SLC18B1 TMEM9B

Column: 12885_2021_8811_MOESM2_ESM.xlsx-recurrent-aberrations-ascat-fre-Unnamed_58
Caption: DNA copy number profiles with numerous recurrent alterations observed in almost all chromosomes (Fig. **2**)  Additional file 2. Recurrent aberrant regions and associated genes
Genes (26): ATP1A4 ATP7A BAG1 BIRC5 BMP2K BNC1 BRD8 CA3 CCDC42 CDK8 COG5 DIDO1 EDEM2 FBXL7 FGD2 FGFBP2 HDHD2 HLA-B HMGN1 HOGA1 INKA1 KCNMB2 KRTAP20-2 MFSD12 MTRES1 TPP1

Column: 12885_2021_8811_MOESM2_ESM.xlsx-recurrent-aberrations-ascat-fre-Unnamed_59
Caption: DNA copy number profiles with numerous recurrent alterations observed in almost all chromosomes (Fig. **2**)  Additional file 2. Recurrent aberrant regions and associated genes
Genes (32): ATP1B1 ATRX BARHL1 BMP3 BNIP2 BPTF BTF3 C3orf62 CACTIN CALB1 CD68 CDX2 CEP85L COL1A2 CPT1B DEFB1 DNAJC5 EFCAB8 FBXO4 FGFR3 FKBP5 HLA-C HMSD HPS1 HSF2BP KCNMB3 KRTAP20-3 MARCHF5 RFPL2 SENP5 SPMIP7 TRIM3

Column: 12885_2021_8811_MOESM2_ESM.xlsx-recurrent-aberrations-ascat-fre-Unnamed_60
Caption: DNA copy number profiles with numerous recurrent alterations observed in almost all chromosomes (Fig. **2**)  Additional file 2. Recurrent aberrant regions and associated genes
Genes (29): ATP2B4 ATXN3L BARX1 BMPR1B BRCA1 BTBD1 BTNL3 CALN1 CCDC166 COPS6 CPAP CRELD2 DEFB103A DNTTIP1 DYNLT2B EIF2S2 FBXW10B FGF10 FGFRL1 HLA-DQA1 HPS6 HSBP1L1 ICOSLG KLHL24 KRTAP20-4 MINPP1 RFPL3 TASOR TRIM66

Column: 12885_2021_8811_MOESM2_ESM.xlsx-recurrent-aberrations-ascat-fre-Unnamed_61
Caption: DNA copy number profiles with numerous recurrent alterations observed in almost all chromosomes (Fig. **2**)  Additional file 2. Recurrent aberrant regions and associated genes
Genes (27): ATP6V1G3 AVPR2 BICD2 BRIP1 BTC BTNL8 BUB1B CAMK2B CCNE2 CDRT15 CPSF4 CSDC2 DCPH1 DEFB103B DOK5 EIF6 EOGT FOXP4 HLA-DQB1 HPSE2 IER3IP1 IGSF5 KLHL6 KRTAP21-1 MMRN2 TFRC TUB

Column: 12885_2021_8811_MOESM2_ESM.xlsx-recurrent-aberrations-ascat-fre-Unnamed_62
Caption: DNA copy number profiles with numerous recurrent alterations observed in almost all chromosomes (Fig. **2**)  Additional file 2. Recurrent aberrant regions and associated genes
Genes (28): ATP8B2 AWAT1 BNC2 BTBD17 BTNL9 C19orf38 CARD11 CDH17 CDRT15L2 CFAP20DC CLDN10 CROT CSF2RB DEFB104B EPB41L1 FAM219B FRS3 HLA-DRA INA ITGB2 KATNAL2 KHDC3L KNG1 KRTAP21-2 MYOF RHBDD3 TM4SF19 ZNF143

Column: 12885_2021_8811_MOESM2_ESM.xlsx-recurrent-aberrations-ascat-fre-Unnamed_63
Caption: DNA copy number profiles with numerous recurrent alterations observed in almost all chromosomes (Fig. **2**)  Additional file 2. Recurrent aberrant regions and associated genes
Genes (26): AWAT2 BRD3 C1QTNF2 C4orf17 CBX3 CHMP4C CLN5 CMTR1 CSNK1E CUX1 DEFB105B DPM1 ERGIC3 FAM229B HLA-DRB1 ITPRIP ITSN1 KRTAP22-1 LAMP3 NOC3L NPAP1 RNF185 SWSAP1 TMEM44 TSPOAP1 ZNF214

Column: 12885_2021_8811_MOESM2_ESM.xlsx-recurrent-aberrations-ascat-fre-Unnamed_64
Caption: DNA copy number profiles with numerous recurrent alterations observed in almost all chromosomes (Fig. **2**)  Additional file 2. Recurrent aberrant regions and associated genes
Genes (26): AVPR1B BCAP31 BSPRY CCDC126 CHRAC1 CLYBL CYB5R3 CYP3A4 DEFB106B EDN3 FYB1 HLA-DRB5 KAZALD1 KCNE1 KCNG2 KNSTRN KRTAP22-2 NREP OGFOD3 P3H2 RNF215 SMIM7 TMEM242 TNK2 ZGRF1 ZNF215

Column: 12885_2021_8811_MOESM2_ESM.xlsx-recurrent-aberrations-ascat-fre-Unnamed_65
Caption: DNA copy number profiles with numerous recurrent alterations observed in almost all chromosomes (Fig. **2**)  Additional file 2. Recurrent aberrant regions and associated genes
Genes (27): AXDND1 BCOR C5 C5orf15 CFAP299 CNBD1 COG3 CYP2D6 CYP3A43 DEFB107A EEF1A2 ELP6 EMC7 FFAR4 GAK GDNF GLO1 ITPRID1 KCNE2 KCNIP2 KDSR KRTAP23-1 LIPH MEIOC SDHAF4 TRIR UBXN7

Column: 12885_2021_8811_MOESM2_ESM.xlsx-recurrent-aberrations-ascat-fre-Unnamed_66
Caption: DNA copy number profiles with numerous recurrent alterations observed in almost all chromosomes (Fig. **2**)  Additional file 2. Recurrent aberrant regions and associated genes
Genes (28): B3GALNT2 BCORL1 C19orf44 C6orf58 C8G CCDC146 CFAP161 CFAP97D1 CNGB3 COG6 CYP3A5 CYTH4 DCANP1 ELMO2 GBA3 GHR GLP1R HLA-E KCNJ15 KIAA1328 KRTAP24-1 LBX1 ODAPH OPN4 SACK1C SEC14L2 TOPAZ1 WDR53

Column: 12885_2021_8811_MOESM2_ESM.xlsx-recurrent-aberrations-ascat-fre-Unnamed_67
Caption: DNA copy number profiles with numerous recurrent alterations observed in almost all chromosomes (Fig. **2**)  Additional file 2. Recurrent aberrant regions and associated genes
Genes (29): ADGRA3 ARHGEF39 B3GALT2 BEND2 C5orf24 CCL24 CENPV COL14A1 COL4A1 CYP3A7 DDX17 DEFB109B ERMARD EYA2 GLYATL3 GOLPH3 HLA-F HPF1 KCNJ6 KRTAP25-1 LDB1 PANK1 RELCH SACK1D SAXO5 SEC14L3 SMIM5 TMEM266 UQCC5

Column: 12885_2021_8811_MOESM2_ESM.xlsx-recurrent-aberrations-ascat-fre-Unnamed_68
Caption: DNA copy number profiles with numerous recurrent alterations observed in almost all chromosomes (Fig. **2**)  Additional file 2. Recurrent aberrant regions and associated genes
Genes (25): ABHD18 B4GALT3 BEX1 CACNA1D CCL26 CHD3 COL22A1 COL4A2 CYP51A1 DEFB130A DMC1 ERCC6L2 ERLN GINM1 GNMT GPR78 KATNBL1 KRTAP10-1 KRTAP26-1 KXD1 LIPG PAPSS2 RIPOR3 SEC14L4 SIMC1

Column: 12885_2021_8811_MOESM2_ESM.xlsx-recurrent-aberrations-ascat-fre-Unnamed_69
Caption: DNA copy number profiles with numerous recurrent alterations observed in almost all chromosomes (Fig. **2**)  Additional file 2. Recurrent aberrant regions and associated genes
Genes (24): ADGRF1 ARLN BATF3 BEX2 CACNA2D2 CCM2 CHRNB1 COLEC10 COMMD6 DBF4 DEFB134 DNAJB7 GRK4 HCN1 HID1 HLA-G IDNK KRTAP10-10 KRTAP27-1 LMAN1 PCGF5 SEC14L6 TIMM29 ZC2HC1B

Column: 12885_2021_8811_MOESM2_ESM.xlsx-recurrent-aberrations-ascat-fre-Unnamed_70
Caption: DNA copy number profiles with numerous recurrent alterations observed in almost all chromosomes (Fig. **2**)  Additional file 2. Recurrent aberrant regions and associated genes
Genes (22): BCAN BEX4 C19orf53 CACNA2D3 CCDC170 CCT6A CHRNE COMMD5 CPB2 DEFB135 DNAL4 FAM227B FAM241A FOXS1 GRPEL1 KRTAP10-11 KRTAP6-1 MACIR MROH2B PDE6C SELENOM SPATA32

Column: 12885_2021_8811_MOESM2_ESM.xlsx-recurrent-aberrations-ascat-fre-Unnamed_71
Caption: DNA copy number profiles with numerous recurrent alterations observed in almost all chromosomes (Fig. **2**)  Additional file 2. Recurrent aberrant regions and associated genes
Genes (25): ADGRF4 BCL9 BEX5 C4orf33 CADM2 CCZ1 CLDN7 COPS5 CRYL1 CYSTM1 DEFB136 DLD EFCAB6 EQTN FRG1 HAUS3 HMGCS1 KRTAP10-12 KRTAP6-2 PLCE1 SEPTIN4 SF3A1 USP9Y WDR83OS ZDHHC19

Column: 12885_2021_8811_MOESM2_ESM.xlsx-recurrent-aberrations-ascat-fre-Unnamed_72
Caption: DNA copy number profiles with numerous recurrent alterations observed in almost all chromosomes (Fig. **2**)  Additional file 2. Recurrent aberrant regions and associated genes
Genes (25): ADGRF5 BGLAP BGN BRME1 C4orf36 CADPS CASP8AP2 CDC14C CLEC10A COX6C CSNK1A1L DEFB4A DLX5 EIF3D HGFAC HSPA1A IL7R KRTAP10-2 KRTAP6-3 LY86 PPP1R3C SETD9 SFI1 SPOUT1 UTY

Column: 12885_2021_8811_MOESM2_ESM.xlsx-recurrent-aberrations-ascat-fre-Unnamed_73
Caption: DNA copy number profiles with numerous recurrent alterations observed in almost all chromosomes (Fig. **2**)  Additional file 2. Recurrent aberrant regions and associated genes
Genes (25): BLZF1 CAMK1 CCDC28A CDCA7L CNTROB CPA6 DLX6 EIF3L FAXDC2 GATA5 GDF5 GPRASP3 GRM4 HMX1 HROB HSPA1B IRX1 KRTAP10-3 KRTAP7-1 MCEMP1 PIERCE1 PTEN SLC35E4 STPG2 VCY

Column: 12885_2021_8811_MOESM2_ESM.xlsx-recurrent-aberrations-ascat-fre-Unnamed_74
Caption: DNA copy number profiles with numerous recurrent alterations observed in almost all chromosomes (Fig. **2**)  Additional file 2. Recurrent aberrant regions and associated genes
Genes (24): BMP15 BNIPL CAMKV CCNC CDK13 CFAP157 COPS3 CPNE3 CREBRF DLC1 ELFN2 GCNT7 GGT7 GTPBP2 HS3ST1 HSPA1L IRX2 KRTAP10-4 KRTAP8-1 LYRM4 PRMT2IP RBP4 SLC5A1 TMEM259

Column: 12885_2021_8811_MOESM2_ESM.xlsx-recurrent-aberrations-ascat-fre-Unnamed_75
Caption: DNA copy number profiles with numerous recurrent alterations observed in almost all chromosomes (Fig. **2**)  Additional file 2. Recurrent aberrant regions and associated genes
Genes (25): BMX BOLA1 C15orf40 CAMP CCR6 CHN2 COX10 CPSF1 CUL4A DLGAP2 DMTF1 ENTHD1 GHRH GMEB2 GUCA1A IER3 IRX4 KRTAP10-5 LIPI MAK REX1BD RNLS SLC5A4 SMIM15 SWI5

Column: 12885_2021_8811_MOESM2_ESM.xlsx-recurrent-aberrations-ascat-fre-Unnamed_76
Caption: DNA copy number profiles with numerous recurrent alterations observed in almost all chromosomes (Fig. **2**)  Additional file 2. Recurrent aberrant regions and associated genes
Genes (27): BPNT1 BRCC3 CAND2 CD109 CDIN1 CHST12 CRH CRK CYSLTR2 DMAC1 DNAJB9 DOCK5 EP300 GNAS GSS GUCA1B HTRA3 ICE1 KRTAP10-6 LPP PRR27 RPP30 SHFL SMTN TEPSIN TRAPPC13 ZFY

Column: 12885_2021_8811_MOESM2_ESM.xlsx-recurrent-aberrations-ascat-fre-Unnamed_77
Caption: DNA copy number profiles with numerous recurrent alterations observed in almost all chromosomes (Fig. **2**)  Additional file 2. Recurrent aberrant regions and associated genes
Genes (27): BLOC1S5 BROX BRS3 CAPN7 CD164 CLDN3 CRISPLD1 CTC1 DACH1 DNAJC2 DOK2 EFCAB13 HCK HTT KRTAP10-7 LIFR LRRC31 MICOS13 MRNIP PGAP4 PHETA2 PPP1R18 SLC16A12 TBC1D10A TICRR TRAPPC11 VPS37A

Column: 12885_2021_8811_MOESM2_ESM.xlsx-recurrent-aberrations-ascat-fre-Unnamed_78
Caption: DNA copy number profiles with numerous recurrent alterations observed in almost all chromosomes (Fig. **2**)  Additional file 2. Recurrent aberrant regions and associated genes
Genes (28): BRWD3 C17orf58 C5orf46 CAV3 CDC40 CLDN4 CSMD3 CTDNEP1 DAOA DENND6B DOCK4 DPYSL2 FAM221B HLA-DOA HM13 IDUA KRTAP10-8 LMBRD2 LOXL4 LRRC34 MPC2 MTG2 MYLIP SNCG TCN2 TEKTIP1 TERB2 TMA16

Column: 12885_2021_8811_MOESM2_ESM.xlsx-recurrent-aberrations-ascat-fre-Unnamed_79
Caption: DNA copy number profiles with numerous recurrent alterations observed in almost all chromosomes (Fig. **2**)  Additional file 2. Recurrent aberrant regions and associated genes
Genes (21): BTG2 BTK C5orf47 CDK19 CLIP2 CSPP1 CTNS CYBC1 DUSP26 HLA-DPA1 INTS14 JAKMIP1 KRTAP10-9 LRRIQ4 LZTS2 MYLK4 SIRAL2 SMIM24 SPMIP2 STAMBPL1 THOC5

Column: 12885_2021_8811_MOESM2_ESM.xlsx-recurrent-aberrations-ascat-fre-Unnamed_80
Caption: DNA copy number profiles with numerous recurrent alterations observed in almost all chromosomes (Fig. **2**)  Additional file 2. Recurrent aberrant regions and associated genes
Genes (25): C1GALT1C1 C4orf46 CCDC12 CENPW CHCT1 COBL COXFA4L3 CTHRC1 CXCL16 DCLK1 DUS4L DUSP4 HLA-DPB1 ID1 KCNIP4 KRTAP12-1 LTN1 MAGEF1 MARVELD1 NEDD9 PET100 SPMIP10 TAFA5 TBC1D12 TTC28

Column: 12885_2021_8811_MOESM2_ESM.xlsx-recurrent-aberrations-ascat-fre-Unnamed_81
Caption: DNA copy number profiles with numerous recurrent alterations observed in almost all chromosomes (Fig. **2**)  Additional file 2. Recurrent aberrant regions and associated genes
Genes (24): C2CD4C C5orf52 CA5B CCDC13 CEP57L1 CFAP96 COL28A1 CYB5D1 CYC1 DCT DYNC1I1 EBF2 HRH3 ITCH KIAA0232 KRTAP12-2 LSM2 MAP3K13 NHLRC1 SACK1F SFR1 SLC35G1 SPATA31G1 SPMIP3

Column: 12885_2021_8811_MOESM2_ESM.xlsx-recurrent-aberrations-ascat-fre-Unnamed_82
Caption: DNA copy number profiles with numerous recurrent alterations observed in almost all chromosomes (Fig. **2**)  Additional file 2. Recurrent aberrant regions and associated genes
Genes (27): C17orf67 C3 CATSPERE CFAP95 CGA COX19 CYB5D2 DCUN1D2 EFCAB10 FBLN1 HMGA1 IGIP IHO1 KCNB1 KRTAP12-3 LST1 MAP6D1 MGARP MICU3 MIS18A MTCL2 NOL7 NWD2 OGA TNKS2 TUG1 ZFTRAF1

Column: 12885_2021_8811_MOESM2_ESM.xlsx-recurrent-aberrations-ascat-fre-Unnamed_83
Caption: DNA copy number profiles with numerous recurrent alterations observed in almost all chromosomes (Fig. **2**)  Additional file 2. Recurrent aberrant regions and associated genes
Genes (23): C1orf105 C4orf51 CACNA1F CCDC51 CCDC9B CITED2 CPVL CYP11B1 DGKH EGR3 HSD17B8 KCNG1 KIAA1755 KRTAP12-4 LTA MASP1 MMS19 MRAP NQO2 UQCR10 UVSSA WAPL ZBED8

Column: 12885_2021_8811_MOESM2_ESM.xlsx-recurrent-aberrations-ascat-fre-Unnamed_84
Caption: DNA copy number profiles with numerous recurrent alterations observed in almost all chromosomes (Fig. **2**)  Additional file 2. Recurrent aberrant regions and associated genes
Genes (25): CACNA1A CAPN6 CCDC66 CLDN20 COL26A1 CRCP CYP11B2 DERL2 DHRS12 EIF4EBP1 FAAP100 FDCSP HSP90AB1 INAVA KCNQ2 KIF3B LAP3 LCA5L LTB MCCC1 MORN4 MRPL39 NRN1 SAPCD2 XBP1

Column: 12885_2021_8811_MOESM2_ESM.xlsx-recurrent-aberrations-ascat-fre-Unnamed_85
Caption: DNA copy number profiles with numerous recurrent alterations observed in almost all chromosomes (Fig. **2**)  Additional file 2. Recurrent aberrant regions and associated genes
Genes (24): C5orf58 CABS1 CALR CASK CCDC190 CCDC71 CLVS2 CREB5 CYP7B1 DHRS7B DIAPH3 ELP3 EPHB4 HEMK2 IP6K3 KCNS1 LBP LCORL LY6G5B MCF2L2 MRPL43 NUP153 PAXX PRR29

Column: 12885_2021_8811_MOESM2_ESM.xlsx-recurrent-aberrations-ascat-fre-Unnamed_86
Caption: DNA copy number profiles with numerous recurrent alterations observed in almost all chromosomes (Fig. **2**)  Additional file 2. Recurrent aberrant regions and associated genes
Genes (21): ANKRD40CL CALR3 CAMK2D CCDC120 CNKSR3 CRHR2 DCAF13 DHRS7C DIS3 ENTPD4 EPO ITPR3 LAMA5 LDB2 LY6G5C MECOM NCAM2 NUTM1 PAK1IP1 SPATA46 TMA7

Column: 12885_2021_8811_MOESM2_ESM.xlsx-recurrent-aberrations-ascat-fre-Unnamed_87
Caption: DNA copy number profiles with numerous recurrent alterations observed in almost all chromosomes (Fig. **2**)  Additional file 2. Recurrent aberrant regions and associated genes
Genes (21): CAPS CASP3 CCDC160 CCK CNR1 CYCS DCAF4L2 DHX33 DMTN ERVW-1 FIRRM KCNK16 LETM1 LIME1 LY6G6C MFN1 NDUFB8 PHACTR1 SMIM3 SPATA31F1 YWHAH

Column: 12885_2021_8811_MOESM2_ESM.xlsx-recurrent-aberrations-ascat-fre-Unnamed_88
Caption: DNA copy number profiles with numerous recurrent alterations observed in almost all chromosomes (Fig. **2**)  Additional file 2. Recurrent aberrant regions and associated genes
Genes (21): C5orf63 CARM1 CASP6 CCDC181 CCDC22 CCDC32 CCR1 COL10A1 CYP2W1 DECR1 DLG4 EPHX2 FAM133B FOXRED2 KCNK17 LGI2 LY6G6D MRPL47 MTNAP1 NEURL1 ZMAT5

Column: 12885_2021_8811_MOESM2_ESM.xlsx-recurrent-aberrations-ascat-fre-Unnamed_89
Caption: DNA copy number profiles with numerous recurrent alterations observed in almost all chromosomes (Fig. **2**)  Additional file 2. Recurrent aberrant regions and associated genes
Genes (20): C1orf115 CASP14 CBR4 CCNB3 CCR2 COL12A1 CYTH3 DENND3 DLEU7 DNAH2 ERI1 FAM185A GALR3 GDPGP1 KCNK5 MYNN NFKB2 PPP1R3G TTLL11 ZNRF3

Column: 12885_2021_8811_MOESM2_ESM.xlsx-recurrent-aberrations-ascat-fre-Unnamed_90
Caption: DNA copy number profiles with numerous recurrent alterations observed in almost all chromosomes (Fig. **2**)  Additional file 2. Recurrent aberrant regions and associated genes
Genes (21): C1orf116 CAMK2A CC2D1A CCR3 CD40LG COL19A1 DAGLB DEPTOR DNAH9 DNAJC15 ERICH1 GCAT INSYN1 KCTD20 LURAP1L LY6G6F MCUB NAALADL2 NKX2-3 PRP4K ZBED8L

Column: 12885_2021_8811_MOESM2_ESM.xlsx-recurrent-aberrations-ascat-fre-Unnamed_91
Caption: DNA copy number profiles with numerous recurrent alterations observed in almost all chromosomes (Fig. **2**)  Additional file 2. Recurrent aberrant regions and associated genes
Genes (22): BICRAL C9orf152 CAMK4 CCDC110 CCR4 CD99L2 COL9A1 DBNL DERL1 DNAJC3 DOC2B ERLIN2 FBXL13 GGA1 MAS1L NCEH1 NDUFAF8 NOLC1 PSMG4 REC114 SPRTN TEKTL1

Column: 12885_2021_8811_MOESM2_ESM.xlsx-recurrent-aberrations-ascat-fre-Unnamed_92
Caption: DNA copy number profiles with numerous recurrent alterations observed in almost all chromosomes (Fig. **2**)  Additional file 2. Recurrent aberrant regions and associated genes
Genes (23): C15orf61 C9orf153 CAMLG CCDC124 CCR5 CDK16 COQ3 DDC DGAT1 DOCK9 DRG2 ESCO2 FBXO24 GRAMD4 KIF6 LRRC3 MCCD1 MROH9 NDUFB5 NPM3 OXLD1 PRIMPOL RANBP9

Column: 12885_2021_8811_MOESM2_ESM.xlsx-recurrent-aberrations-ascat-fre-Unnamed_93
Caption: DNA copy number profiles with numerous recurrent alterations observed in almost all chromosomes (Fig. **2**)  Additional file 2. Recurrent aberrant regions and associated genes
Genes (23): C15orf62 CANX CCDC158 CCR8 CDKL5 COX7A2 DDX56 DNAJC5B DVL2 DZIP1 EXTL3 FIS1 FSAF1 GRAP2 IL40 KIFC1 LSS MDC1 NLGN1 NT5C2 RBM24 TRMO YJU2B

Column: 12885_2021_8811_MOESM2_ESM.xlsx-recurrent-aberrations-ascat-fre-Unnamed_94
Caption: DNA copy number profiles with numerous recurrent alterations observed in almost all chromosomes (Fig. **2**)  Additional file 2. Recurrent aberrant regions and associated genes
Genes (20): BBLN C1QL1 CARTPT CCN2 CCNA2 CCR9 DPY19L4 EBPL EFNB3 FHIP2B GSDME GTPBP1 HYPK KLC4 MCM3AP MICA ODAD3 PARL RIOK1 STN1

Column: 12885_2021_8811_MOESM2_ESM.xlsx-recurrent-aberrations-ascat-fre-Unnamed_95
Caption: DNA copy number profiles with numerous recurrent alterations observed in almost all chromosomes (Fig. **2**)  Additional file 2. Recurrent aberrant regions and associated genes
Genes (21): C1QTNF1 C2CD4A CAST CCDC159 CCNG2 CCRL2 CDX4 CYB5R4 DGKB DPYS EDNRB EIF4A1 FAM167A GTSE1 KLHDC3 LOXHD1 MANBAL MICB PAX2 PDCD10 RIPK1

Column: 12885_2021_8811_MOESM2_ESM.xlsx-recurrent-aberrations-ascat-fre-Unnamed_96
Caption: DNA copy number profiles with numerous recurrent alterations observed in almost all chromosomes (Fig. **2**)  Additional file 2. Recurrent aberrant regions and associated genes
Genes (21): C2CD4B CA10 CATSPER3 CCNI CDC25A CENPI DACT2 DSCC1 EIF5A H1-0 LEMD2 MALT1 MAP1LC3A MICU2 MOG MORC3 PCGF6 PEX5L RNF144B TOR4A YJU2

Column: 12885_2021_8811_MOESM2_ESM.xlsx-recurrent-aberrations-ascat-fre-Unnamed_97
Caption: DNA copy number profiles with numerous recurrent alterations observed in almost all chromosomes (Fig. **2**)  Additional file 2. Recurrent aberrant regions and associated genes
Genes (22): CA12 CA4 CBY3 CCL25 CDCP1 CETN2 CYSRT1 DCBLD1 E2F5 EFNB2 ELAC2 FZD1 HDAC10 LHFPL5 MAPK4 MAPRE1 MRPS18B MRPS6 NOCT PDCD11 PHC3 RNF182

Column: 12885_2021_8811_MOESM2_ESM.xlsx-recurrent-aberrations-ascat-fre-Unnamed_98
Caption: DNA copy number profiles with numerous recurrent alterations observed in almost all chromosomes (Fig. **2**)  Additional file 2. Recurrent aberrant regions and associated genes
Genes (22): CACNA1G CALML4 CCDC112 CD209 CDHR4 CDKL2 CFP DDO EBAG9 ELF1 ENO3 FAM86B1 GAL3ST4 GCSAML HMGXB4 MBD1 MMP24 MSH5 MX1 PDZD7 PIK3CA RPP40

Column: 12885_2021_8811_MOESM2_ESM.xlsx-recurrent-aberrations-ascat-fre-Unnamed_99
Caption: DNA copy number profiles with numerous recurrent alterations observed in almost all chromosomes (Fig. **2**)  Additional file 2. Recurrent aberrant regions and associated genes
Genes (24): CACNG1 CAPN3 CCDC125 CD320 CDKN2AIP CELSR3 CFAP77 CHIC1 DDX43 DNAH11 EEF1D ENOX1 EPN2 FAM86B2 GATAD1 HMOX1 MBD2 MUC21 MX2 MYH7B NRIP1 PGAM1 PLD1 RREB1

Column: 12885_2021_8811_MOESM2_ESM.xlsx-recurrent-aberrations-ascat-fre-Unnamed_100
Caption: DNA copy number profiles with numerous recurrent alterations observed in almost all chromosomes (Fig. **2**)  Additional file 2. Recurrent aberrant regions and associated genes
Genes (21): AJM1 CACNG4 CCDC69 CD70 CDS1 CGGBP1 CHM DNAJC30 EFR3A EPSTI1 EVPLL GOLM2 IFT27 MBP MYL9 NCR3 OLIG1 PI4K2A POLR2H SERPINB1 TSACC

Column: 12885_2021_8811_MOESM2_ESM.xlsx-recurrent-aberrations-ascat-fre-Unnamed_101
Caption: DNA copy number profiles with numerous recurrent alterations observed in almost all chromosomes (Fig. **2**)  Additional file 2. Recurrent aberrant regions and associated genes
Genes (22): AGO2 CACNG5 CENPC CHCHD4 CHRDL1 DPY19L1 ERCC5 FAM90A10 GIGYF1 IL17REL KNL1 MC4R MYLK2 NEU1 OLIG2 PITX3 PRKCI RFLNB RHEX SERPINB6 SPDL1 STPG3

Column: 12885_2021_8811_MOESM2_ESM.xlsx-recurrent-aberrations-ascat-fre-Unnamed_102
Caption: DNA copy number profiles with numerous recurrent alterations observed in almost all chromosomes (Fig. **2**)  Additional file 2. Recurrent aberrant regions and associated genes
Genes (22): CALCOCO2 CATSPER2 CCDC180 CCNB1 CDC34 CENPE CFAP141 CHDH CHST7 DLL1 EIF3E ESD FAM90A7 GJC3 IL2RB ME2 NCOA6 NFKBIL1 PKD2L1 POTED PSMD2 SERPINB9

Column: 12885_2021_8811_MOESM2_ESM.xlsx-recurrent-aberrations-ascat-fre-Unnamed_103
Caption: DNA copy number profiles with numerous recurrent alterations observed in almost all chromosomes (Fig. **2**)  Additional file 2. Recurrent aberrant regions and associated genes
Genes (21): CANT1 CCDC33 CCNG1 CDC37 CEP44 CFAP126 CHL1 CITED1 DOP1A EIF3H EXOSC8 FBXO16 GNAT3 ISX MEX3C NOTCH4 POLL PRXL2C RBM11 RFC4 SIRT5

Column: 12885_2021_8811_MOESM2_ESM.xlsx-recurrent-aberrations-ascat-fre-Unnamed_104
Caption: DNA copy number profiles with numerous recurrent alterations observed in almost all chromosomes (Fig. **2**)  Additional file 2. Recurrent aberrant regions and associated genes
Genes (22): C1orf198 CARD14 CCNB2 CCNH CDKN2D CHMP2B CLCN4 DPPA5 ENPP2 F10 FBXO25 GNB2 JOSD1 MOCOS NDRG3 NRM PPRC1 RPL22L1 RPP25L RWDD2B SLC22A23 TVP23B

Column: 12885_2021_8811_MOESM2_ESM.xlsx-recurrent-aberrations-ascat-fre-Unnamed_105
Caption: DNA copy number profiles with numerous recurrent alterations observed in almost all chromosomes (Fig. **2**)  Additional file 2. Recurrent aberrant regions and associated genes
Genes (22): CASKIN2 CCNDBP1 CCNI2 CELF5 CFI CIDEC CLCN5 DSE DTX2 ENY2 F7 FDFT1 GNG11 KCNJ4 MRO NECAB3 OR10C1 PSD RPL39L SAMSN1 SLC35B3 SPMIP6

Column: 12885_2021_8811_MOESM2_ESM.xlsx-recurrent-aberrations-ascat-fre-Unnamed_106
Caption: DNA copy number profiles with numerous recurrent alterations observed in almost all chromosomes (Fig. **2**)  Additional file 2. Recurrent aberrant regions and associated genes
Genes (22): AMER2 C1orf21 CBX1 CCNJL CCPG1 CERS1 CISD2 CLDN2 DYNLT1 EPPK1 FAM219A FGF17 GNGT1 KCTD17 MYO5B NFS1 OR11A1 PYROXD2 RTP1 SCAF4 SNRNP48 TVP23C-CDRT4

Column: 12885_2021_8811_MOESM2_ESM.xlsx-recurrent-aberrations-ascat-fre-Unnamed_107
Caption: DNA copy number profiles with numerous recurrent alterations observed in almost all chromosomes (Fig. **2**)  Additional file 2. Recurrent aberrant regions and associated genes
Genes (21): CBX2 CCNO CD276 CERS4 CISH CLCN3 CLIC2 ECHDC1 EEPD1 ESRP1 FAM124A FGF20 GPC2 KDELR3 NARS1 NNAT OR12D2 RRP12 RTP2 SSR1 TLCD3A

Column: 12885_2021_8811_MOESM2_ESM.xlsx-recurrent-aberrations-ascat-fre-Unnamed_108
Caption: DNA copy number profiles with numerous recurrent alterations observed in almost all chromosomes (Fig. **2**)  Additional file 2. Recurrent aberrant regions and associated genes
Genes (22): C1orf226 CBX4 CD14 CDAN1 CFD CLASP2 CLDN22 CNGA2 ECT2L EGFR EXOSC4 FGL1 GPR22 KIAA0930 NALF1 OR12D3 PDRG1 PIMREG RTP4 SCD SOD1 SYCP2L

Column: 12885_2021_8811_MOESM2_ESM.xlsx-recurrent-aberrations-ascat-fre-Unnamed_109
Caption: DNA copy number profiles with numerous recurrent alterations observed in almost all chromosomes (Fig. **2**)  Additional file 2. Recurrent aberrant regions and associated genes
Genes (23): AOPEP CBX8 CD180 CELF6 CHAF1A CLDN24 CLEC3B CNKSR2 EEF1A1 EIF2AK1 ERICH6B EXT1 GRM3 NEDD4L OR14J1 PHF20 SACK1G SAMD7 SEC31B SHISAL1 SPATA45 SYNJ1 TBC1D7

Column: 12885_2021_8811_MOESM2_ESM.xlsx-recurrent-aberrations-ascat-fre-Unnamed_110
Caption: DNA copy number profiles with numerous recurrent alterations observed in almost all chromosomes (Fig. **2**)  Additional file 2. Recurrent aberrant regions and associated genes
Genes (23): CD74 CEP152 CHERP CLGN CMC1 COL4A5 DNAAF19 EIF3B ELOVL4 EYA1 FBXO39 GTPBP10 LRPAP1 LSM14B MSANTD3 NETO1 OR2H1 PIGU SEC62 SEMA4G SUPT20H TCP10L TFAP2A

Column: 12885_2021_8811_MOESM2_ESM.xlsx-recurrent-aberrations-ascat-fre-Unnamed_111
Caption: DNA copy number profiles with numerous recurrent alterations observed in almost all chromosomes (Fig. **2**)  Additional file 2. Recurrent aberrant regions and associated genes
Genes (26): CCDC137 CCNQ CDC20B CERS3 CIB3 CMTM6 CNOT6L COL4A6 EIF4H ENPP1 FABP12 FBXW10 HBP1 LPCAT1 LRFN2 LYAR MATN4 MSANTD3-TMEFF1 NFATC1 ODR4 OR2H2 PLAGL2 SENP2 SFRP5 TIAM1 TMEM14B

Column: 12885_2021_8811_MOESM2_ESM.xlsx-recurrent-aberrations-ascat-fre-Unnamed_112
Caption: DNA copy number profiles with numerous recurrent alterations observed in almost all chromosomes (Fig. **2**)  Additional file 2. Recurrent aberrant regions and associated genes
Genes (27): BPIFA1 CCDC40 CDC23 CGNL1 CILP2 CMTM7 COA6 COL25A1 COX7B ELFN1 ENPP3 FABP4 FGF11 HEPACAM2 KLHDC7B LRRC14B MAD2L1BP MAEA MC3R ONECUT2 OR5V1 POFUT3 SERPINI1 SFXN2 TMEM14C TMEM255B TMPRSS15

Column: 12885_2021_8811_MOESM2_ESM.xlsx-recurrent-aberrations-ascat-fre-Unnamed_113
Caption: DNA copy number profiles with numerous recurrent alterations observed in almost all chromosomes (Fig. **2**)  Additional file 2. Recurrent aberrant regions and associated genes
Genes (26): C1orf35 CCDC43 CDC25C CHAC1 CIRBP CMTM8 COPS4 CPXCR1 ELMO1 EPB41L2 FABP5 FARP1 FLCN FRRS1L FZD3 HGF L3MBTL2 MAN2B2 MAPK13 MARCHF11 MUC22 POFUT1 SERPINI2 SFXN3 TMEM170B URB1

Column: 12885_2021_8811_MOESM2_ESM.xlsx-recurrent-aberrations-ascat-fre-Unnamed_114
Caption: DNA copy number profiles with numerous recurrent alterations observed in almost all chromosomes (Fig. **2**)  Additional file 2. Recurrent aberrant regions and associated genes
Genes (27): C9orf40 CCDC47 CDC42SE2 CHD2 CLEC17A CNOT10 COQ2 CSAG1 ELN EPHA7 FABP9 FBXL3 FLII GATA4 IFRD1 LARGE1 LTAP1 MAPK14 MARCHF6 MED28 PARD6G PBX2 PPP1R16B SH3PXD2A SKIL TPMT USP16

Column: 12885_2021_8811_MOESM2_ESM.xlsx-recurrent-aberrations-ascat-fre-Unnamed_115
Caption: DNA copy number profiles with numerous recurrent alterations observed in almost all chromosomes (Fig. **2**)  Additional file 2. Recurrent aberrant regions and associated genes
Genes (26): CARNMT1 CDHR2 CLEC4G CNTN3 COA3 COX18 CSAG3 EPDR1 EPM2A FAM135B FGF14 GFRA2 IMMP2L MDFI MED10 MMP9 PHLPP1 POU5F1 PROCR RTL6 SLC25A28 SLC2A2 TEX35 TRMT44 TUBB2A USP25

Column: 12885_2021_8811_MOESM2_ESM.xlsx-recurrent-aberrations-ascat-fre-Unnamed_116
Caption: DNA copy number profiles with numerous recurrent alterations observed in almost all chromosomes (Fig. **2**)  Additional file 2. Recurrent aberrant regions and associated genes
Genes (26): C9orf43 CCDC57 CDK7 CHRFAM7A CIART CNTN4 CPE CSTF2 ELAPOR2 ERV3-1 ESR1 FGF9 GNRH1 LGALS1 MCTS2 MDGA1 MOCS3 MRPL36 NDUFV3 PIAS2 PPP1R10 SLC75A1 SLC7A14 SLIT1 TUBB2B ZC2HC1A

Column: 12885_2021_8811_MOESM2_ESM.xlsx-recurrent-aberrations-ascat-fre-Unnamed_117
Caption: DNA copy number profiles with numerous recurrent alterations observed in almost all chromosomes (Fig. **2**)  Additional file 2. Recurrent aberrant regions and associated genes
Genes (24): C1orf53 CCR10 CDKL3 CHRM5 CLEC4M CNTN6 CSN1S1 CT45A1 ETV1 EYA4 GOT1L1 HGH1 KPNA7 LGALS2 MEA1 MRPS30 MYT1 PCBP3 PIGN PPP1R11 PXMP4 SLC49A3 SLK TXNDC5
